Paper: PMC11994450 (part 1 of 2)
Gene lists read by software from the paper's tables and supplementary files (Rummagene). Names were converted to human gene symbols, whatever the organism studied; row order is not kept.

Column: 44161_2025_628_MOESM3_ESM.xlsx-Supplementary_Table3-Supplementary_Table_3_Top_100_human_cell-type_markers_SMC
Genes (93): ACTG2 ADH1B AEBP1 ANGPT1 ANTXR1 ASPN BICC1 CAP2 CCDC80 CCN3 CCN5 CNN1 COL14A1 COL16A1 COL1A2 COL21A1 CRISPLD1 CRYAB DCN DKK3 DPT ECRG4 EDIL3 EFHD1 FAM180A FAP FBLN1 FBLN5 FGF1 FGF14 FGF7 FHL1 FIBIN FMO2 FMOD FNDC1 FRZB FXYD1 GAP43 GPC6 HSPB6 HSPB7 IGFBP6 INHBA ISLR ITGA11 ITGA8 ITGBL1 KRT17 LMO7 LMOD1 LRRC17 LTBP1 LTBP2 LUM MFAP4 MFGE8 MRAP2 MRGPRF MXRA8 MYH10 MYH11 NEXN NPY1R NTRK2 OGN OSR1 PCDH7 PDGFRA PDLIM3 PFN2 PGR PLN PPP1R14A PRDM6 PRELP PRKG1 RAMP1 RCAN2 RGS4 SCG2 SFRP2 SFRP4 SGCA SLC14A1 SOD3 SORBS1 SUGCT SUSD5 THBS2 TMEM130 TNC TNFRSF11B

Column: 44161_2025_628_MOESM3_ESM.xlsx-Supplementary_Table4-Supplementary_Table_4_Top_100_human_cell-type_markers_MP
Genes (94): ADAM28 ADAP2 AIF1 AQP9 BCL2A1 C1QA C1QB C1QC C3AR1 C5AR1 CCL18 CCL3 CCL3L1 CCL4L2 CCR1 CD163 CD209 CD300A CD83 CD86 CFD CLEC7A CPVL CSF1R CSF3R CXCL3 CXCL8 CYBB EREG F13A1 FCGBP FCGR1A FCGR2A FCGR2B FCGR3A FGD2 FOLR2 FPR1 FPR3 GPR34 GPR84 HCAR2 HCAR3 HCK HLA-DMB HLA-DOA HMOX1 HS3ST2 IFI30 IGSF21 IGSF6 IL1B IL1RN IRF8 ITGAX LILRB2 LILRB3 LILRB4 LILRB5 LST1 LY86 LYZ MARCHF1 MNDA MPEG1 MRC1 MS4A14 MS4A4A MS4A6A MS4A7 MSR1 NCF2 NPL OLR1 PIK3AP1 PILRA PLA2G7 PLEK RBM47 RNASE6 S100A8 S100A9 SDS SIGLEC1 SLC11A1 SLC1A3 SLCO2B1 ST14 SYK TNF TREM2 TYROBP VMO1 VSIG4

Column: 44161_2025_628_MOESM3_ESM.xlsx-Supplementary_Table5-Supplementary_Table_5_Top_100_human_cell-type_markers_EC
Genes (92): ACKR1 ADCY4 ADGRG1 ADGRL4 ALPL APLNR ARHGEF15 ATG9B BCL6B BMX CARD10 CCL14 CCM2L CDH5 CLDN5 CLEC14A CYYR1 DIPK1B DIPK2B DKK2 DLL4 DNASE1L3 ECSCR EDN1 EFNA1 EGFL7 EMCN EPHB4 FAM107A FAM167B FLT4 GPR146 HID1 HSPA12B HYAL1 HYAL2 IGF2 INS-IGF2 ITGB4 ITLN1 JAG2 KANK3 KCNN3 KDR KRT222 LCN6 LHX6 MALL MEOX1 MMRN1 MMRN2 MPZL2 MYCT1 MYRIP NOS3 NOSTRIN OTC PALMD PCDH17 PECAM1 PKHD1L1 PLVAP PODXL PTPN5 PTPRB RAMP2 RAMP3 RAPGEF3 RASIP1 RBP7 ROBO4 SELE SELP SEMA6A SHANK3 SHROOM4 SLCO2A1 SOX17 SOX18 SOX7 SPNS2 STC1 TEK TFF3 THSD7A TIE1 TM4SF18 TSPAN18 TSPAN7 VWA1 VWF ZNF521

Column: 44161_2025_628_MOESM3_ESM.xlsx-Supplementary_Table7-Supplementary_Table_7_Top_100_human_cell-type_markers_T-cell
Genes (70): B2M BCL11B CCL5 CCR2 CCR7 CD2 CD247 CD3D CD3E CD3G CD40LG CD5 CD69 CD7 CD8A CD8B CD96 CST7 CTSW CXCR3 CXCR6 EOMES FCMR GATA3 GNLY GPR171 GPR174 GRAP2 GZMA GZMB GZMH GZMK GZMM ICOS IL2RB IL7R KLRB1 KLRK1 LCK LIME1 LTB NCOR2 NKG7 PRF1 PRKCQ PTPRCAP PVRIG RPS29 SCML4 SEPTIN1 SH2D1A SH2D2A SIRPG SIT1 SKAP1 SLAMF1 SPOCK2 STAT4 TBC1D10C TC2N THEMIS TIGIT TOX TRAT1 UBASH3A XCL1 XCL2 ZAP70 ZNF48 ZNF683

Column: 44161_2025_628_MOESM3_ESM.xlsx-Supplementary_Table8-Supplementary_Table_8_Top_100_human_cell-type_markers_Proliferative
Genes (86): ANLN APOBEC3A APOBEC3B ASF1B ASPM AURKB BIRC5 BUB1 BUB1B CCNA2 CCNB1 CCNB2 CCNF CDC20 CDC25C CDC45 CDCA2 CDCA3 CDCA5 CDCA8 CDK1 CDKN3 CENPE CENPF CENPM CENPW CEP55 CIP2A CIT CKAP2 CKAP2L DEPDC1 DEPDC1B DLGAP5 E2F8 ERN2 EZH2 GGH GTSE1 H1-5 H2BC9 HJURP HMMR IQGAP3 KIF11 KIF14 KIF15 KIF20A KIF20B KIF2C KIF4A KNL1 LMNB1 MELK MKI67 MTFR2 MYBL2 NCAPG NCAPG2 NCAPH NUF2 NUSAP1 OIP5 PBK PIMREG PKMYT1 PLK1 PLK4 PRC1 PTTG1 RACGAP1 RAD51AP1 RRM2 SAPCD2 SHCBP1 SKA3 SPAG5 TCF19 TK1 TOP2A TPX2 TROAP TTK UBE2C UBE2T ZWINT

Column: 44161_2025_628_MOESM3_ESM.xlsx-Supplementary_Table9-Supplementary_Table_9_Top_100_human_cell-type_markers_Neutrophils
Genes (53): ADCYAP1 AREG CACNA1H CADPS CALB2 CDK15 CMA1 CPA3 CTSG CTTNBP2 ENPP3 ERVFRD-1 EVPL FERMT1 GATA1 GCSAML GPR141 HDC HPGD IL18R1 IL33R KCNH2 KIT KRT1 LAG3 LAX1 LIF MAS1L MPV17L MS4A2 MYO16 NFE2 NTRK1 P2RY14 PRG2 PZP RAB27B RAB37 RAB44 RHEX SIGLEC6 SLC18A2 SLC2A14 SLC45A3 SLC4A10 SLC8A3 STAP1 SYCP2L TPSAB1 TPSB2 TPSD1 TPSG1 VWA5A

Column: 44161_2025_628_MOESM3_ESM.xlsx-Supplementary_Table11-Supplementary_Table_11_Top_100_human_cell-type_markers_Neuronal
Genes (94): ACTL6B ARPP21 ASTN1 B3GAT1 BCAN BEX1 C1QTNF4 CACNA1E CALY CAMK2B CAMKV CCK CDH4 CDK5R1 CEND1 CHGA CHL1 CHRM1 CNIH2 CNR1 CPLX2 CPNE6 CTNND2 DCX DLGAP1 DNER DPF1 DPYSL5 ELAVL3 FABP7 FBN3 FGF12 FOXG1 FXYD7 GABBR2 GABRA5 GAD1 GDAP1L1 GFAP GPRIN1 GRIN2B HBA2 HBG2 INA KCNQ2 KIF1A KIF5A KLHDC8A LY6H MAPT MPPED1 MT3 NCAN NEFL NEFM NELL2 NEUROD6 NKAIN2 NNAT NPY NRXN1 NSG2 PCSK1N PKIA PRR36 RAB3A RAC3 RAP1GAP RPRM SCN2A SEPTIN3 SEZ6L SLC4A3 SLC6A17 SLIT1 SNAP25 SNCB SOX11 SST ST8SIA2 STMN2 STMN4 SYNGR3 SYNPR SYT3 TAGLN3 TBR1 TMEM35A TMEM59L TRIM9 TTC9B TTR TUBB2B WNK2

Column: 44161_2025_628_MOESM3_ESM.xlsx-Supplementary_Table12-Supplementary_Table_12_Top_100_SMC1_subcluster-specific_markers_in_carotid_atherosclerotic_plaque
Genes (92): ACTC1 ACTG2 AOC3 BCAM BEX4 C11orf96 C12orf75 C1QTNF7 CAMK2G CCDC3 CD34 CNN1 CPED1 CRISPLD1 CSRP1 CSRP2 DACT3 EFHD1 FIBIN FILIP1 FILIP1L FRZB FZD1 GASK1B GLDN GRIA2 HACD1 HEY2 HRCT1 HSPB6 HSPB7 HSPB8 ITGA7 ITGA8 KANK1 KCNMA1 LBH LDB3 LDOC1 LPAR1 MAOB MAP3K20 MCAM MRAP2 MRPS6 MXI1 MYEF2 MYH11 MYL9 MYLK MYOCD NET1 NPNT NPR1 PDLIM3 PHACTR1 PLN PPP1R12A PPP1R12B PRUNE2 PTGER3 RAMP1 RASL12 RASSF3 RERG RERGL SBSPON SCARA3 SCRG1 SCUBE3 SLC22A3 SLC5A3 SLMAP SMTN SOD3 SORBS1 SORBS2 SORL1 SOST SPARCL1 SPINT2 ST6GAL2 SUSD5 SYNPO2 TCEAL2 TES TNS1 TPH1 TSPAN2 TTLL7 TWSG1 ZNF385D

Column: 44161_2025_628_MOESM3_ESM.xlsx-Supplementary_Table13-Supplementary_Table_13_Top_100_SMC2_subcluster-specific_markers_in_carotid_atherosclerotic_plaque
Genes (90): ACTA2 ACTG2 ACTN4 ADH1A ADH1B ANGPT1 APOOL ART4 ASPN C12orf75 C1orf198 CAP2 CBX7 CCN3 CD302 CNN1 CRIM1 CSRP1 CSRP2 CYFIP2 ECRG4 ESAM FBXO32 FGF1 FHL1 FOXS1 FYCO1 GGTA1 GULP1 HEYL INMT INPP4B IRAG1 ISYNA1 ITGA1 ITGA8 ITPR1 JAG1 KCNJ3 KCTD10 KRT17 KRT18 KRT8 LMOD1 LPP MAPK7 MCAM MFAP4 MID1 MUSTN1 MYH10 MYH11 NDE1 NEXN NFIA NIBAN1 NPNT NR2F2 OGN PARM1 PCDH7 PCGF5 PDGFA PIP4K2A PPP1CB PPP1R12B PPP1R14A PPP1R3C PTK2 RASSF3 RCAN2 SCUBE3 SLC14A1 SLC25A4 SLMAP SORBS1 SORBS2 SORT1 SPINT2 SYNPO2 TCEAL1 TCEAL3 TCEAL4 THRB TINAGL1 TMEM130 TMEM14A TMEM47 TPH1 TSPAN2

Column: 44161_2025_628_MOESM3_ESM.xlsx-Supplementary_Table14-Supplementary_Table_14_Top_100_SMC3_subcluster-specific_markers_in_carotid_atherosclerotic_plaque
Genes (95): ABI3BP AGT AKR1C2 ANGPTL1 ANPEP AXL BHLHE41 BICC1 C1QTNF2 C2 CA5B CAPG CCDC28A CCDC80 CD109 CDC26 CES1 CFHR3 CLEC3B COMP CRABP2 CRISPLD2 CRLF1 CRTAC1 CTSK CYP21A2 DCN DHRS3 DIO2 DPT ERAP2 EXOSC7 F10 FAM3C FBLN1 FGL2 FXYD6 GALNT15 GOLGA7B GOLM1 IDUA IFIT1 IFIT3 IGFBP6 ISG15 ISLR ITIH5 ITM2A LDB2 LEFTY2 LSP1 LUM MAMDC2 MAP1A MATN2 MCUB MIDEAS NAAA NTN1 NTN4 NTRK2 OLFML3 OSR1 PAMR1 PCOLCE2 PDGFRL PER2 PERP PIK3IP1 PLBD1 PLPP3 PPL PPP3CA PTGFRN PTHLH RAB7B RAP2B RARG RGL1 SERPINF1 SERTAD4 SFRP2 SFRP4 SLC17A5 SLIT2 STRA6 SULF2 TFPI2 TGFB3 THBS3 TK2 TNFAIP6 TNXB TPPP3 TRPV2

Column: 44161_2025_628_MOESM3_ESM.xlsx-Supplementary_Table15-Supplementary_Table_15_Top_100_SMC4_subcluster-specific_markers_in_carotid_atherosclerotic_plaque
Genes (90): ABI3BP ABL2 ADAMTS4 AHNAK2 ANPEP ARHGAP22 BCAT1 BHLHE40 BIRC3 C1GALT1 C5AR2 CA12 CACNB4 CCL19 CCL2 CCN5 CEMIP CMKLR1 COL15A1 COL5A2 COL6A3 COMP CRABP2 CRTAC1 CSF1 CTHRC1 CYP1B1 DAB2 DCN DDIT4 DEPTOR EGR1 EMP1 FAP FGF7 FNDC1 FOSB GADD45B GALNT1 GOLGA7B GOLM1 GREM1 HAPLN3 HECW2 HEG1 ITPR2 KCNJ15 LOXL2 LUM MFAP5 MMP11 MMP2 MT2A MXRA5 MYC OSMR PLOD2 POSTN PTGDS RGS16 RUNX1 SERPINA3 SERPINE1 SERPINE2 SERPINF1 SFRP2 SFRP4 SHISA3 SLC20A1 SLC2A3 SNAI2 SNED1 SPHK1 SPOCK1 SPTLC2 STEAP4 SULT1B1 SVEP1 SYT12 TBC1D2 THBS1 THY1 TIMP3 TMEM119 TNC TNFAIP6 TNFSF10 TNFSF13B TPST2 VCAM1

Column: 44161_2025_628_MOESM3_ESM.xlsx-Supplementary_Table16-Supplementary_Table_16_Top_100_SMC5_subcluster-specific_markers_in_carotid_atherosclerotic_plaque
Genes (85): ACVRL1 ADAMTS2 ADAMTS4 ADGRF5 AFAP1 AGT ANGPTL4 ANPEP APOE ARL4C BMP1 C1QTNF6 C7 CACNA2D1 CCDC102B CCND1 CD248 CD276 CD36 CDH2 CLEC11A COL1A1 COL1A2 COL3A1 COL4A1 COL4A2 COL5A1 COL5A2 COL6A1 COL6A3 COTL1 CREB3L1 CRISPLD2 CYB561 CYP1B1 DEPTOR DIO2 DVL3 EMILIN1 FBLN2 FKBP10 FMO3 G0S2 GALNT5 GDF15 GGT5 GPM6B HGF IGFBP3 IGFBP4 ITGA2 KRT14 LAMB1 LOXL2 LRRC32 MDK MICALL2 MMP11 MMP14 MYC MYO10 NIBAN2 NID1 NID2 NT5DC2 P3H1 PIEZO1 PLAT PLXDC1 POSTN PYCR1 SERPINH1 SH2B3 SIDT2 SLC1A5 SLC20A1 SOCS5 SPOCK1 SPON2 SSC5D TGFBI THBS1 THY1 TNC TNFRSF21

Column: 44161_2025_628_MOESM3_ESM.xlsx-Supplementary_Table17-Supplementary_Table_17_Top_100_SMC6_subcluster-specific_markers_in_carotid_atherosclerotic_plaque
Genes (86): ABCC9 ABCG1 ADA ADAMTS12 ANGPT2 APOE AVPR1A BATF2 BCDIN3D C3 C5 CCDC102B CCL19 CCL26 CD36 CDC23 CDH8 CDKN2D CLN6 COA7 COX4I2 CRHBP CTSH CYGB EBF2 EGFL7 ENPEP F2RL1 FAM162B FGD6 FXYD6 FXYD6-FXYD2 GJC1 GMFG HIGD1B HSD11B1 IBSP IKBKE IRAG2 KCNJ8 KCNN4 KHDRBS3 LIPC LPL MOXD1 MTFP1 MUC3A OAF OLFM1 PAG1 PAQR8 PCED1A PI15 PIEZO2 PLXDC1 POLR3D POSTN PRCD PSTPIP2 PTGFRN PTPRR REM1 SH2D3C SLC33A2 SLC38A5 STAMBPL1 STEAP4 STXBP6 TAF1A TGFBI THY1 TNFSF10 TREM1 TRPC6 TSLP TSPAN11 WDR81 WRAP53 ZBTB26 ZCWPW1 ZNF177 ZNF184 ZNF408 ZNF555 ZNF559-ZNF177 ZNF765

Column: 44161_2025_628_MOESM3_ESM.xlsx-Supplementary_Table18-Supplementary_Table_18_Top_100_SMC7_subcluster-specific_markers_in_carotid_atherosclerotic_plaque
Genes (93): AIF1 ALOX5 ALOX5AP APOC1 BCL2A1 C1QA C1QB C1QC C3AR1 CCL18 CCL3 CCL3L1 CCL4 CCL4L2 CD163 CD4 CD53 CD74 CD83 CD84 CD86 CFD CORO1A CSF1R CXCL3 CXCL8 CXCR4 CYTH4 F13A1 FCER1G FCGBP FCGR2A FCGR3A FOLR2 FPR1 FYB1 GPR183 HCK HCST HLA-DMB HLA-DPA1 HLA-DQB1 HLA-DRA HLA-DRB1 HLA-DRB5 IFI30 IGSF6 IL10RA IL1B IL1RN INPP5D ITGAX ITGB2 LAIR1 LAPTM5 LCP1 LILRB4 LY86 LYZ MS4A4A MS4A6A MS4A7 MSR1 NCF4 OLR1 PARVG PLEK PTAFR PTPN6 PTPRC RAC2 RGS1 RNASE1 RNASE6 S100A9 SELPLG SERPINA1 SIGLEC1 SLA SLC11A1 SLC37A2 SLCO2B1 SPP1 STAB1 SYK TMEM176B TNF TREM2 TYROBP UCP2 VAMP8 VMO1 VSIG4

Column: 44161_2025_628_MOESM3_ESM.xlsx-Supplementary_Table19-Supplementary_Table_19_Top_100_SMC8_subcluster-specific_markers_in_carotid_atherosclerotic_plaque
Genes (86): ADAMTSL3 AKR1C2 ALDH2 ATP1B1 BEX4 BMPR1B BST2 C1QTNF7 CASP8 CAVIN2 CD34 CDC50B CDO1 CKS1B COL8A1 CPNE4 CYP4X1 CYTL1 DLX5 DLX6 DPT DYNC1I1 ECRG4 ELN ENPP2 FAT4 FGL2 FLRT2 FRZB GLUL GMDS GSTM2 GSTM5 HMCN1 HSPA1B IGFBP5 IGFBP6 IL11RA ITGA10 JAM3 JUP KIAA1671 LDLRAP1 LMO2 LMO3 LMO7 LRP1 LTBP4 MBNL1 MECOM MN1 MRC2 MT1X NCALD NRP1 OGN OMD PDE5A PDGFD PDP1 PIK3R1 PRDM6 PREX2 PSIP1 PTGIS PTN PTPRD PTPRF S1PR1 SAMD11 SCARA3 SCRG1 SEMA4C SMAD9 SOD3 SOST SSPN SUCNR1 TCEAL2 THSD4 TMT1A TTC39B VAT1L VSTM4 ZBTB16 ZNF503

Column: 44161_2025_628_MOESM3_ESM.xlsx-Supplementary_Table20-Supplementary_Table_20_Top_100_SMC9_subcluster-specific_markers_in_carotid_atherosclerotic_plaque
Genes (90): ABCA8 ABLIM1 ACKR4 ACVRL1 AKR1C1 ANXA3 ART4 ATP1B3 BMP6 BTG2 CARD16 CAVIN2 CD34 CHN2 CNTNAP3B COL8A1 CRTAC1 CTNNAL1 CTSC CXCL2 CYP4X1 CYTL1 DCHS1 DHRS3 DOK5 EGFL7 ELMO1 ENG FLI1 FLNB FLRT2 FLT1 GATA2 GCOM1 GDF7 GNG11 GOLGA7B GPRC5B HPCAL1 HYAL2 ID1 IER3 IL33 INSIG2 ITGA10 JAM2 JUNB KCNK15 LEPR LMO2 LTC4S MAML1 MAP3K11 MASP1 MATN2 MEGF6 NANS NEGR1 NHERF2 NR4A1 PALMD PCDH10 PECAM1 PIR PLAT PLVAP PNP PODXL PPM1L PROCR PVR RAMP3 RPS6KA2 S1PR1 SEMA5A SERPINB9 SGCG SMAD6 ST3GAL1 STAB1 SUCNR1 TCN2 THBD TLR4 TM4SF1 TM6SF1 TMEM204 TNFRSF11B TXNDC5 VAT1L

Column: 44161_2025_628_MOESM3_ESM.xlsx-Supplementary_Table21-Supplementary_Table_21_Top_100_MP1_subcluster-specific_markers_in_carotid_atherosclerotic_plaque
Genes (80): ABCA6 ACSS1 ARL4C ATP11C ATP7A C4BPB CCDC144A CCDC152 CCL13 CD209 CD38 CFTR CMKLR1 CPSF4 CR1 CSF2RB CTSC CXCL9 DCHS1 DHX35 DOP1A EIF1AY ENPP2 ENTR1 EPHX1 F13A1 FOLR2 FOXRED2 GBP1 GBP4 GBP5 GIMAP1-GIMAP5 GIMAP5 GIMAP6 GIMAP7 GIMAP8 GNB1L GPR155 GPRC5B HNRNPUL2 HRH1 IGF1 IL21R IL2RA IRAG1 KCNMA1 KDM5D LYVE1 MAN1C1 MRO MUTYH OCLN PFKFB2 PHACTR2 PLA2G2D POMT1 RGL1 RHOU RNF31 SCN1B SDC3 SELENBP1 SELENOP SFXN2 SH3YL1 SIGLEC1 SKIC2 SLC12A7 SLC18B1 SLC2A5 SLC45A4 TNFSF15 TRIM66 TTN USP9Y VAMP5 VNN2 WWP1 ZNF175 ZNF573

Column: 44161_2025_628_MOESM3_ESM.xlsx-Supplementary_Table22-Supplementary_Table_22_Top_100_MP2_subcluster-specific_markers_in_carotid_atherosclerotic_plaque
Genes (88): ADAM28 ANKRD44 ARHGAP15 ARHGAP9 ATM ATP8B4 BLNK C3 C6orf62 CD163L1 CD2 CD302 CD3G CIITA CLEC10A CLEC2D CLEC4E CLEC7A CREB5 CX3CR1 CYBB CYSLTR1 DUSP6 ELMO1 EMB F13A1 FCER1A FCGBP FGD2 FGL2 FMNL3 GIMAP1 GIMAP4 GIMAP7 GNLY GPR34 HDGFL3 HNRNPDL HNRNPH1 IFI16 IFNGR1 IL16 INPP5D ITPR2 JAML KCTD12 LAT2 LPAR6 LST1 LTC4S LUC7L3 MAF MAML1 MEF2A MEF2C MNDA MRC1 MS4A6A NAIP NCOR2 NLRP1 OGFRL1 P2RY13 PALD1 PTPRCAP RB1 RBPJ RGS10 RNASE6 RNF149 RNPC3 RTN1 SDCCAG8 SESN1 SLCO2B1 SORL1 SRGAP1 STK17B SYNE2 TLR7 TSPAN33 TXNIP USP53 VENTX VSIR ZFP36L2 ZNF445 ZNF562

Column: 44161_2025_628_MOESM3_ESM.xlsx-Supplementary_Table23-Supplementary_Table_23_Top_100_MP3_subcluster-specific_markers_in_carotid_atherosclerotic_plaque
Genes (89): ACAP1 ADAM19 AFF3 ANKRD44 APAF1 CASS4 CCR2 CCR6 CD1C CD1E CD2 CD226 CD48 CD69 CERKL CFP CHN2 CLEC10A CLEC4A CLIC2 CNN2 CRYBG1 CST7 DAPP1 DEF6 DEPTOR FCER1A FCHO1 FCN1 FGL2 FLT3 FOXN2 GAPT GPAT3 GRSF1 HDAC9 ICAM3 IFITM1 IL1R1 IL1R2 IL27RA IL2RG IL7R IRF4 ISG20 ITGA4 JAML KCNK6 LGALS2 LIMD2 LRRK2 LTB LTV1 MAML3 MAP4K1 MRTFA MYD88 NDRG2 NET1 NKG7 NT5DC3 NUP210 P2RY13 P2RY14 PKIB PLAC8 PLD4 PPA1 PRAM1 PSTPIP2 RGS18 RHOF RIPOR2 RTN1 SELL SEPTIN6 SINHCAF SIRAL2 SLC38A1 SNX20 SPN SSH2 STK17B SUB1 SULF2 TAP2 TES TLR10 UVRAG

Column: 44161_2025_628_MOESM3_ESM.xlsx-Supplementary_Table24-Supplementary_Table_24_Top_100_MP4_subcluster-specific_markers_in_carotid_atherosclerotic_plaque
Genes (95): ACTA2 ADH1B ADIRF AEBP1 ANKRD36B AQP1 ASPN BGN C12orf60 C1R C1S CALD1 CAV1 CCDC3 CCDC80 CCN1 CCN2 CCN3 CDH11 CDH13 CFH CH25H CLU CNN1 CNN3 COL14A1 COL1A1 COL1A2 COL3A1 COL4A1 COL5A1 COL6A3 COL8A1 COXFA4L2 CPE CRIP2 CRTAC1 CRYAB DCN DKK3 EDIL3 EFEMP1 ELN FBLN1 FBN1 FCGBP FGF14 FMO2 FMOD FRZB FSTL1 HMCN1 HSPG2 IGFBP5 IGFBP7 ISLR ITGA8 ITGBL1 LMOD1 LTBP1 LUM MAP1B MCAM MFAP4 MGP MXRA8 MYH10 MYL9 NEXN OGN OMD PCDH7 PCOLCE PDLIM3 PLAC9 PLN PLS3 POSTN PPP1R14A PRELP PTGIS SFRP2 SFRP4 SMOC2 SNCG SOD3 SORBS2 SPARCL1 SYNPO TAGLN THBS2 THY1 TNC TNFRSF11B TPM2

Column: 44161_2025_628_MOESM3_ESM.xlsx-Supplementary_Table25-Supplementary_Table_25_Top_100_MP5_subcluster-specific_markers_in_carotid_atherosclerotic_plaque
Genes (75): ABCG1 ACP2 ACP5 ACTN1 ADAM8 APOC2 ATF3 BNIP3 C2 C3AR1 C5AR1 CADM1 CD28 CD300A CD72 CD9 COMT CPQ CSRP1 CXCL16 DDIT4 DNASE2 DUSP1 DUSP10 DYSF ECM1 FHAD1 FLVCR2 FPR3 GAL3ST4 GPNMB GPX3 HCAR3 HLA-DQB2 HS3ST2 HSD17B14 KLHDC8B LGALS3BP LIPA LRRC25 LSP1 NUPR1 OLR1 P4HA2 PGK1 PGM1 PILRA PLAU PLBD1 PLIN2 PPT1 PSMC3 PTGS1 RBP1 RCAN1 RGS1 RHOC SCD SDS SIGLEC9 SIRPB1 SLC39A1 SNURF SPARC SPP1 TMEM37 TMIGD3 TPST2 TREM1 TREM2 TSC22D1 TSPAN15 TUBA1C VMO1 ZNF622

Column: 44161_2025_628_MOESM3_ESM.xlsx-Supplementary_Table26-Supplementary_Table_26_Top_100_MP6_subcluster-specific_markers_in_carotid_atherosclerotic_plaque
Genes (86): ADM ANGPTL4 APOC1 ATP6V0D2 BEX3 CA12 CD36 CD52 CDH23 CHI3L1 CIMIP2A CLIP4 COL6A1 COL6A2 COXFA4L3 CSF1 CSTB CXXC5 CYP1B1 EGLN3 EMP1 FABP4 FABP5 FAH FAM20C G0S2 GCHFR GEM GPM6A GREM1 HK2 HSPA2 IFITM10 IL1RN ITGA3 ITGB7 KALRN KCNJ3 LAMC1 LAT LPL MATK MCRIP2 METTL1 MGST1 MMP12 MMP19 MMP7 MMP9 MREG MSANTD3 NIBAN2 NQO1 NR1H3 PAPLN PCOLCE2 PDLIM4 PHLDA1 PHLDA3 PLA2G7 PLPP3 PPP1R14B RAI14 RBFOX3 RGCC SDC2 SEMA3C SERPINE1 SLAMF9 SLC26A11 SLC2A1 SLC48A1 SNTB1 SOX4 SPOCD1 SULT1C2 TDRD3 TFPI TIMP3 TM4SF1 TM4SF19 TMEM91 TNFSF14 TUBB3 TUBB4B ZNF740

Column: 44161_2025_628_MOESM3_ESM.xlsx-Supplementary_Table27-Supplementary_Table_27_Top_100_MP7_subcluster-specific_markers_in_carotid_atherosclerotic_plaque
Genes (90): ABLIM3 ACE ADAMTS2 ADTRP AGRN ALDH1A1 ALDH4A1 ARMC9 ASTL BACE2 BRD10 C1orf21 CBLB CCL13 CCL18 CD209 CHI3L1 CHIT1 CMKLR1 CTSK DAPK1 DDX3Y DNAH1 DNHD1 DNM1 EPAS1 FADS2 FAM174B GNG12 GPRC5B GREM1 HBA2 HBB HEG1 HIVEP2 HIVEP3 HS3ST2 HSF4 IFI27 IGFBP4 IL6 IL7R IQCN JUP KDM5D LIMK2 LRRC14 LY6E MMP12 MMP9 MROH7 NBL1 NEURL2 NR1H3 PDE6G PDPK1 PDPN PGBD5 PLBD2 PLXNA1 PML PPARD PPRC1 PRXL2A PTPRM RARRES1 RUSC2 SCARB1 SDC3 SH3PXD2A SIGLEC1 SLC22A23 SLC28A3 SLC7A8 SPTAN1 STIMATE SULT1C2 TDRD3 TMEM255A TMEM94 TMT1B TNS1 TSPAN13 TSPYL4 TTLL4 TTN UBAP2 UBR4 ZBED6 ZNF185

Column: 44161_2025_628_MOESM3_ESM.xlsx-Supplementary_Table28-Supplementary_Table_28_Top_100_MP8_subcluster-specific_markers_in_carotid_atherosclerotic_plaque
Genes (87): ABL2 ALDH1A2 ANKRD28 ANPEP AQP9 BCL2A1 BIRC3 CCL20 CCRL2 CD300E CD55 CSRNP1 CXCL2 CXCL3 CXCL8 CYP1B1 DENND5A DOT1L DUSP2 DUSP5 EHD1 EREG FBP1 FCAR FCN1 FOSL2 G0S2 GPR84 IER3 IFIH1 IFIT2 IFIT3 IL10 IL1B IL1RN IL6R INSIG1 IRAK2 ITGA5 ITGB8 KDM6B KMO MAFF MAP2K3 MAPK6 MARCO MMP19 MXD1 NFIL3 NFKB1 NFKB2 NFKBID NFKBIZ NLRP3 NR4A3 NRIP3 OASL OLR1 PALM2AKAP2 PHF10 PHLDA1 PIM3 PMAIP1 PPIF PTGER2 PTGS2 RBKS RIPK2 S100A8 SDC4 SEMA3C SEMA6B SERPINB9 SLC25A37 SOD2 SPHK1 STX11 THAP2 THBS1 TMEM52B TNF TNFAIP3 TP53BP2 TRAF1 VCAN VEGFA ZC3H12A

Column: 44161_2025_628_MOESM3_ESM.xlsx-Supplementary_Table29-Supplementary_Table_29_Top_100_EC1_subcluster-specific_markers_in_carotid_atherosclerotic_plaque
Genes (86): ACOT7 ADAM15 ADAMTS4 ADGRG1 AFAP1L1 ALPL AOC3 APOL4 APOLD1 AQP3 ARHGAP27 ARL15 ARRDC2 BCL6B CDC37 CDC42EP4 COL15A1 CXCL12 DDIT4 DLL4 DOCK6 EHD4 FAM107A FBXO31 FES GALNT18 GFOD1 GLUL GSN HLA-DRB5 HSPA12B IGF2 INS-IGF2 ITPRIP JAG2 JAM3 KDR LBH LYPD5 MCF2L MGLL MSX1 MYC NCALD NEDD9 NID2 NLRC5 NOTCH4 OSBPL5 PALD1 PCDH1 PCDH12 PDE2A PGF PLCG1 PODXL PPM1F PREX1 PRPF40B PRRG3 PTP4A3 PTPN5 PXDN RAPGEF1 RAPGEF3 RPS4Y1 SGK1 SGSM3 SLCO4A1 SLITRK5 SMTN SPRY1 STC1 SYBU TAF1C TBC1D10A TMEM184B TMEM204 TNXB TP53I11 TPPP3 TSC22D3 VSIR WFS1 ZBTB16 ZNF366
